Paper: PMC13800015
Gene lists read by software from the paper's tables and supplementary files (Rummagene). Names were converted to human gene symbols, whatever the organism studied; row order is not kept.

Column: v1.xml-Table_4-Variable
Genes (5): INSR CFI PC CLDN11 BGLAP
